Paper: PMC5499121
Gene lists read by software from the paper's tables and supplementary files (Rummagene). Names were converted to human gene symbols, whatever the organism studied; row order is not kept.

Column: 2115FileS1.xlsx-Table_S1-Unnamed_8
Caption: Click here for additional data file
Genes (1077): A2M, AAMP, AAR2, ABCE1, ABCF2, ABHD13, ABHD14A, ABHD17B, ABHD2, ABHD3, ABL1, ABRAXAS2, ACAD9, ACADS, ACBD3, ACKR3, ACO2, ACP5, ACTR1A, ACTR1B, ACTR2, ACTR3, ACVR1, ACY3, ADAM10, ADAMTS13, ADAR, ADD1, ADHFE1, ADIPOR1, ADIPOR2, ADNP, ADPRS, ADRB2, AFF1, AFG3L2, AGFG1, AGL, AKAP11, AKIRIN2, AKR1A1, AKT1S1, ALAS1, ALDH16A1, ALDH18A1, ALDH1L1, ALDH1L2, ALDH3A2, ALDH3B1, ALDH6A1, ALDH8A1, ALDH9A1, ALOX5, AMACR, AMDHD2, ANKRD22, ANKRD9, ANTXR2, AP1G1, AP3B1, AP3D1, AP3M1, AP5S1, API5, APP, APPL1, AQP9, ARHGAP29, ARHGAP5, ARHGAP9, ARHGEF10L, ARHGEF2, ARHGEF3, ARHGEF6, ARL14EP, ARL2, ARL4A, ARPC1B, ARPC5, ARRDC3, ASNSD1, ATE1, ATF1, ATF4, ATP2A2, ATP2B4, ATP6V0D1, ATRN, ATXN2, ATXN2L, B3GNT2, B4GALT3, B4GALT4, BABAM2, BACE2, BAG3, BAG4, BAIAP2, BAMBI, BASP1, BAZ1B, BCL3, BCLAF1, BECN1, BHLHE40, BIRC6, BLMH, BLTP1, BLTP3B, BMS1, BNIP3, BNIP3L, BPGM, BRD3, BRD7, BRPF1, BSDC1, BTBD10, BTBD6, BUB3, BYSL, C1QB, C1QC, C1orf174, C4A, C4B_2, C5AR1, C6, CA5B, CADM2, CALD1, CALU, CAMLG, CAND1, CANX, CARD9, CASK, CCDC126, CCDC127, CCDC22, CCNH, CCT3, CCT7, CD2AP, CD2BP2, CD40LG, CDC14A, CDC40, CDC42EP4, CDCA4, CDK13, CDK9, CEBPG, CEBPZ, CFDP1, CFP, CHERP, CHMP1A, CHMP2A, CHMP4B, CHMP7, CHPF, CHST6, CIDEC, CLCC1, CLCN3, CLDN2, CLINT1, CLIP1, CNOT1, CNOT10, CNOT3, CNOT4, CNOT8, CNTFR, COA7, COG1, COG5, COL1A1, COL6A1, COLEC11, COLEC12, COPB1, COPG2, COPS5, COQ5, CORO1A, COX15, CPEB2, CPN1, CPNE2, CPNE3, CPSF7, CPT2, CPTP, CPVL, CRAT, CRK, CROT, CSDE1, CSF3R, CSNK1E, CSRNP1, CSRP1, CTBP2, CTCF, CTDSPL2, CTNNBL1, CTR9, CTSK, CWC22, CXCR1, CXCR3, CXCR4, CYB5R3, CYB5R4, CYBA, CYLD, CYP39A1, DAG1, DAPK1, DAZAP2, DBT, DCAF11, DCAF8, DDX19B, DDX28, DDX56, DECR2, DENND2D, DGAT2, DGKA, DHX33, DHX36, DHX57, DHX8, DHX9, DISP1, DLD, DLG1, DNAJA2, DNAJB1, DNAJB12, DNAJB9, DNAJC1, DNAJC2, DNAJC22, DNASE2, DNPEP, DPH7, DSTYK, DTWD1, DUSP22, DUSP6, DYNC1LI2, ECPAS, ECSIT, EDEM2, EDEM3, EDF1, EEF1AKMT1, EEF2K, EEPD1, EFTUD2, EGFR, EHD4, EIF3A, EIF3L, EIF4G2, EIF4G3, EIF5B, ELAVL1, ELF1, ELK1, ELK3, ELL2, EML4, EMP2, ENDOD1, ENOPH1, ENPP5, ENTPD1, ENTPD2, ENTPD4, EPAS1, EPB41L2, EPB41L4B, EPHX1, EPHX2, EPN1, EPRS1, EPS15, EPS15L1, EPS8, ERAP1, ERBIN, ERCC3, ERCC5, ERF, ERG, ERRFI1, ESD, ESF1, ESRP2, ETS2, EVI2A, EXOC3, EXOC5, EXOC8, EXOSC10, EXOSC2, EXTL3, F2R, F2RL1, F2RL2, FABP2, FAF1, FAM114A2, FAM135A, FAM53A, FAM53C, FAR1, FASTKD4, FAXDC2, FBXO22, FBXO3, FBXO34, FBXO38, FBXO42, FBXO8, FBXW5, FCHO2, FDFT1, FEM1B, FEM1C, FHIT, FICD, FITM2, FKBP4, FLII, FNDC3A, FNDC3B, FOXO4, FPGS, FRMD8, FTCD, FUCA2, G3BP2, GAB1, GAK, GAL3ST1, GALK2, GALNT2, GALNT4, GANAB, GATA3, GATA6, GATAD2A, GBF1, GCC1, GCDH, GCK, GCLC, GCNT1, GFM1, GGA1, GGCX, GJA5, GJC1, GKAP1, GLB1, GLYCTK, GNA13, GNL2, GNPTAB, GNS, GOLPH3, GP5, GPALPP1, GPC4, GPCPD1, GPR183, GRAMD1B, GRB10, GREM2, GRK4, GRPEL1, GSN, GSPT1, GSS, GTF2B, GTPBP10, GTPBP4, GTPBP8, GUSB, GYS2, H6PD, HBP1, HEATR5A, HELZ, HERC3, HERC4, HERPUD1, HERPUD2, HEXD, HGFAC, HGS, HHIPL1, HID1, HIP1R, HIPK3, HIRA, HLCS, HMGCS1, HNRNPH3, HNRNPK, HNRNPM, HNRNPUL1, HPSE, HSD11B1, HSD17B4, HSF1, HSP90B1, HSPA5, HSPBP1, HTATIP2, HYOU1, IARS1, IDE, IFRD1, IGBP1, IGF1, IGF2R, IKZF5, IL16, IL17RD, ILDR1, IMMT, INO80B, INTS13, INTS4, INTS8, IPO5, IPO7, IPO9, ITFG1, ITFG2, ITGB3, ITPRIP, IWS1, JAGN1, JAK1, JMJD6, JUP, KANK1, KAT7, KBTBD8, KCMF1, KCNK6, KCTD3, KDF1, KDM3A, KDM3B, KDSR, KIAA0232, KIF5B, KIFBP, KLC1, KLC2, KLF11, KLF15, KLF3, KLHL28, KLHL6, KLHL7, KMT5A, KMT5B, KPNA2, KPNA6, KTN1, KYAT1, KYAT3, KYNU, L1CAM, LACC1, LAMP1, LARP1, LARS1, LEO1, LGALSL, LGR4, LIMA1, LLGL2, LMBRD2, LMNB1, LMO7, LRRC28, LRRC47, LRRC58, LSM4, LTB4R, LYZ, M6PR, MACROH2A1, MACROH2A2, MAN2A1, MAN2B2, MAN2C1, MAP2K2, MAP3K7, MAP7D2, MAPK11, MAPK13, MAPK6, MARCHF3, MARCHF5, MARCHF7, MARCHF8, MARCKS, MARK3, MARVELD2, MBOAT7, MBP, MCF2L, MCL1, ME2, MECR, METAP2, METTL9, MGST1, MIB2, MICU1, MINDY1, MINPP1, MMD, MOB2, MOB3A, MOGS, MPND, MPST, MRC1, MRPL20, MRPL37, MRPL4, MRPL40, MRPL41, MRPS12, MRPS2, MRPS30, MRPS34, MRPS9, MRTFA, MSRA, MTFR1, MTFR1L, MTIF3, MTMR14, MTMR4, MTSS1, MTTP, MTUS1, MUS81, MYC, MYH9, MYO18A, MYO6, NAA10, NAA15, NAA25, NAA60, NAGA, NAMPT, NASP, NBN, NCEH1, NCF1, NCOA4, NDUFS1, NDUFS4, NDUFS7, NET1, NEU3, NFAT5, NFE2L2, NFIB, NFIL3, NFKB2, NHLRC3, NHSL2, NIPSNAP3A, NISCH, NMNAT1, NNT, NOB1, NOC2L, NOLC1, NOM1, NONO, NOP2, NPTN, NR1H4, NRIP1, NRP1, NSF, NSUN5, NT5C1A, NT5C3A, NTN3, NUCKS1, NUDC, NUDT12, NUDT7, NUFIP2, NUP153, NUP205, NUP214, NUP54, NUP88, NVL, OCLN, OGDH, OLA1, OLFM4, ORAI1, ORC4, ORMDL2, OSBP, OSBPL2, OSMR, OTUD3, OTUD5, OXA1L, P4HA1, PABPC1, PACSIN2, PACSIN3, PAFAH1B1, PAIP2B, PAM, PAMR1, PANK1, PANK3, PAOX, PAPSS1, PARD3, PARK7, PARP1, PARP16, PCK2, PCMTD2, PCYOX1, PDCD2, PDCD4, PDCD6IP, PDIA4, PDLIM1, PDS5A, PDZK1, PEBP1, PECAM1, PEF1, PELI1, PELI2, PEX10, PEX11G, PEX14, PEX19, PFKFB4, PGM2, PGM3, PGRMC2, PHAX, PHB2, PHF10, PHF13, PHF2, PHF3, PHLDB3, PHTF1, PIH1D1, PIK3R4, PJA2, PKN2, PKP2, PKP4, PLA2G6, PLAA, PLBD2, PLCG2, PLEK, PLK3, PLPP3, PLXND1, PMEPA1, PNKD, PNP, PNPLA2, POFUT1, POLD3, POLR2B, PON2, POSTN, POU2F2, PPAT, PPCS, PPHLN1, PPID, PPM1B, PPM1D, PPM1H, PPP1R12A, PPP1R21, PPP1R3B, PPP1R3G, PPP2R1B, PPRC1, PPWD1, PRCC, PRDM2, PREP, PRIMPOL, PRKD2, PRMT5, PROX1, PRP4K, PRPF38B, PRPF39, PRRC2B, PRSS23, PSAP, PSMC5, PSMD4, PSMD6, PSMD7, PSPC1, PTBP1, PTBP2, PTBP3, PTCD1, PTEN, PTPN1, PTPN2, PTPN3, PTPN9, PTPRK, PTRH2, PUF60, RAB1A, RAB3GAP1, RABGAP1, RABGEF1, RAF1, RALA, RALBP1, RALGAPA2, RANBP9, RANGRF, RARB, RASAL1, RASSF8, RB1, RBBP4, RBM14, RBM15, RBM23, RBM4, RBM47, RCAN3, RCC2, RDH12, RDH13, RDH14, REEP5, RELN, RFX1, RGS12, RHOT2, RIMKLB, RIN3, RINT1, RIOK2, RIT1, RLIM, RNF10, RNF103, RNF145, RNF149, RNF19A, RNF19B, RNF40, RNF41, RNF8, RNMT, RNPEP, RNPEPL1, RNPS1, ROCK1, ROCK2, RPAP3, RPN1, RPS6KB1, RRAGC, RSBN1L, RSRC2, RUVBL1, SAFB, SALL1, SART3, SASH3, SCAF1, SCAF8, SCARB1, SCRN3, SCYL2, SDF2, SDR39U1, SEC14L1, SEC16B, SEC23IP, SEC24A, SEC24C, SEC61A1, SEL1L, SEMA3C, SENP6, SERINC1, SERPINA10, SERPINF1, SERPINF2, SESN1, SESTD1, SETD3, SETD5, SF3A1, SF3B1, SF3B3, SF3B4, SFTPD, SGCE, SIAH1, SIGLEC1, SIK2, SIRT1, SIRT5, SLC15A4, SLC20A1, SLC22A16, SLC25A19, SLC25A22, SLC25A42, SLC35B2, SLC35F6, SLC38A9, SLC39A6, SLC44A3, SLC45A4, SLC52A2, SLC5A6, SLC6A9, SLC7A3, SLC7A6OS, SLC7A7, SLC7A8, SLC8B1, SLMAP, SMAD2, SMAP1, SMARCA5, SMARCC1, SMC3, SMG8, SMOC1, SMU1, SND1, SNIP1, SNRK, SNX16, SNX30, SNX7, SOCS6, SORBS2, SORL1, SP2, SP3, SPEN, SPIN1, SPPL2A, SPR, SPSB1, SPTBN1, SPTBN2, SQSTM1, SREBF2, SRFBP1, SRP72, SRPRA, SRSF11, SRSF4, ST3GAL4, STAT5B, STEAP1, STIM1, STIM2, STIP1, STK25, STK3, SUCLA2, SUGP2, SUPT5H, SUPT6H, SURF6, SYNCRIP, SYVN1, TAF3, TAF5, TAGLN2, TAOK3, TAP1, TAPT1, TARDBP, TASOR, TAX1BP1, TBC1D14, TBC1D17, TBC1D20, TBC1D22B, TBC1D9B, TBCEL, TBKBP1, TBL2, TCERG1, TCP11L1, TDRP, TEC, TEK, TENM1, TENT4B, TES, TEX10, TEX2, TFCP2, TGFBR1, THOC1, THOC5, THRAP3, TIFA, TIGAR, TIGD5, TIPARP, TJP1, TJP2, TLCD4, TLR3, TLR6, TLR7, TLR9, TM9SF3, TMEM192, TMEM205, TMEM229B, TMEM238, TMEM245, TMEM259, TMEM38A, TMEM63A, TMEM70, TMF1, TMUB2, TNFAIP8, TNFSF10, TNPO3, TOB2, TOP2B, TOP3B, TOR1AIP1, TOR2A, TP53BP2, TP53INP1, TPP2, TPRKB, TPST1, TPST2, TRAF4, TRAK2, TRAP1, TRAPPC8, TRIM13, TRIM23, TRIM32, TRMT1, TRMT1L, TRPC4AP, TRPM2, TRPV1, TRUB2, TSEN34, TSNARE1, TSNAX, TTC4, TTLL4, TUBG1, TUT7, TXLNA, TXNDC11, TXNDC9, TXNIP, TYK2, U2AF2, UBA1, UBAP2, UBE2E3, UBE2G1, UBE2J2, UBE3C, UBE4A, UBFD1, UBIAD1, UBQLN1, UBXN6, UEVLD, UFSP2, UGT8, UHRF1, UHRF2, UNC119B, UNC93B1, UPF1, UPP2, USE1, USP4, USP7, USP8, UTP15, UTP23, VDR, VEZF1, VIRMA, VMP1, VPS11, VPS29, VPS35, VPS37B, VPS50, VSIR, VWF, WAC, WARS1, WASL, WBP1L, WDR48, WDR77, WDSUB1, WFS1, WHAMM, WIPF1, WIZ, XPO1, XPO5, XPR1, XRCC6, XTBD1, YARS1, YIPF1, YIPF5, YPEL5, ZC3H10, ZC3H11A, ZC3H13, ZDHHC24, ZDHHC9, ZFP36L1, ZHX1, ZMIZ2, ZMPSTE24, ZNF277, ZNF407, ZNF830
